Paper: PMC8052789
Source: Rummagene, which extracts columns of genes from supplementary tables. Genes are given as human symbols even where the study used another organism, and not in the table's order.

Column: 12920_2021_914_MOESM3_ESM.xlsx-2240for_paper_ANOVAResults-Supplemental_Table_S3_ANOVA_multivariate_analysis_was_performed_as_described_in_the_methods
Caption: on a minimum fold change threshold of 2 for up- or downregulation (Additional file **3**)  Additional file 3. Table S3. Gene expression comparisons results: analysis of variance with restricted maximum likelihood (ANOVA-REML). ANOVA multivariate analysis was performed as described in the methods. Group assignment legend: DD-N = Deferred Arm, Death without C-IRIS Group; DS-I = Deferred Arm, C-IRIS Survivor Group; DS-N = Deferred Arm, No C-IRIS or Death Group; ED-I = Earlier Arm, Fatal C-IRIS Group; ED-N = Earlier Arm, Death without C-IRIS Group; ES-I = Earlier Arm C-IRIS Survivor Group; ES-N = Earlier arm, No C-IRIS or Death Group. _0; _1; _4; _8; = 0, 1, 4, 8 weeks after ART, respectively. 4i = at the time of C-IRIS events
Genes (2332): IFNA6, ARPC3, RRP12, GLG1, KLRK1, NR0B1, ATP6V1G1, TRIM44, EIF3E, AQP10, TRAF1, C1QTNF6, FOXP2, MAPK13, PGLYRP1, CREB5, DEFB119, MARK4, RASGRP4, ESF1, DEFA6, TNFSF4, CCR6, CLEC16A, CCL17, RUMY1, NRGN, SLC48A1, IRAK1, LCP1, PTGS2, ARHGEF12, CD44, CREBBP, CANX, ACTG1, PDCD6IP, RNF113A, PARVB, ABCA1, RNF133, VEGFA, ATP6V0E1, CREB3L4, IL1RN, NDUFS8, ACTR2, CD300LB, RPS8, CD4, LGALS14, JUND, RAP1GAP, PREX2, GIMAP2, C1QL1, CARD6, TNFRSF17, NLRP8, LPO, PRKCQ, VTA1, NDUFA13, COX7A2, CR2, ISG20, GNGT2, FBXO6, RNF8, VEGFC, BCL2L1, NAPA, RND3, RBP1, IL2RG, CABIN1, B3GAT1, DCTN2, LIMK1, ARHGAP1, MTAP, RNF217, NEK7, CXCL6, PDCD1, FCRL1, DHX9, CD164L2, ACVR1, PIP5K1C, KLRC2, JAK1, EIF3G, IL15, IREB2, FCGR2C, ALOXE3, TUBA4A, ATP6V1F, CLEC1A, POLR2I, NAPG, NLRX1, ST6GALNAC2, CCL26, KDM6B, PRKG1, PIGK, SHC2, TNFSF9, ITGB1BP2, NCALD, PSME2, C1S, ALOX12, TNFRSF21, SPAST, PFN1, ZNF254, IL19, LRIG2, GNB4, WIPF1, NPHP3, TBK1, ARHGAP6, PPM1A, CXCR4, F2RL3, PRKAR1A, JAG1, GADD45B, CHMP2A, PRPF4, MAP3K4, MMP25, NLRC5, FOLR3, NLRP6, NLRP1, TIMD4, MAP2K4, CD300E, FOXO6, C5AR1, IL18BP, NFAT5, IL20, ORM2, GNG3, NDUFB2, SETD1B, PPM1J, MYH9, SIGIRR, CYP1B1, IFNA21, SFT2D1, JMJD6, ATM, CD163L1, SLC40A1, CASP5, SNRPG, STK4, MX1, HCLS1, PRDX1, GLS, FGG, PSEN1, GORASP1, CDH1, FLT1, CXCL14, ICAM5, CD46, GPR18, C5, CSF1, P2RX1, HMOX1, MAPK8IP2, ADAM15, IL12RB2, IL4I1, M6PR, RAB8A, EP300, DHX58, PPP2R1A, NOD1, ZNF148, C1R, C1QTNF5, VPS4A, SLC25A37, CYBB, NDUFB9, PLCG2, CXCL2, NFATC4, EXOSC8, ITGB3, CD2BP2, BCL2, BCL2L13, RNASEL, ITPR3, SNRPA, NPM1, EIF3L, CHMP4C, MMP16, RAB7B, SIGLEC9, CHMP4A, ACO2, NAMPT, MAGI1, CCL7, LSP1, FGFR4, CSTB, IL2RA, CLK1, TGFBI, TNFRSF18, IGF1R, CYCS, PTGER2, CD81, SPI1, GNRH1, C1QTNF7, RUMY2, CARD9, NDUFAF2, CPSF6, LILRB3, GAD2, PAAF1, CYP19A1, RAB2A, PFKL, RNF7, VPS18, IRF1, PYDC1, CD34, FAM76B, PDCD4, RNF187, ARG1, C1QBP, FOXP4, RSL24D1, ARPC5L, NUBP1, CEACAM19, EPS15, SELPLG, HNRNPF, IRF8, ITPR1, HCK, MMP26, DSP, ORAI2, IL13RA1, EOMES, RNF216, BCL7A, CCL2, RNF135, HRG, NLRP5, FCGRT, PDCD11, ITPR2, KRAS, ARHGEF17, LPAR2, COX5B, BID, ATG7, TAPBP, TREM2, SIDT2, SYK, SNRNP27, CACNB3, CD276, RHOBTB2, GUCY1A2, FCRL2, BCL2L15, NOX5, CHMP4B, ARHGDIB, NDUFA5, ITGB7, CD37, CD69, GBP1, SLAMF8, F2, GZMH, ATP5PF, ICAM4, PMP22, HNRNPA2B1, ATG16L1, DYRK3, PLXNC1, SYTL2, ATP5IF1, PRKAA2, MTNR1A, H3-3A, ADORA1, TUBA3E, ELF4, EIF4A1, PTGES, RNF112, EXOC8, RRP15, ARK2C, APOBEC3H, CD5L, SENP6, ITGB5, IRAK1BP1, RNF169, VWDE, MRTFA, CD74, LRIG1, MMP7, ADAM8, IKBKG, LGALS3BP, TLE5, SNRPB2, IL18RAP, NET1, CHRNA1, TNFRSF1A, S1PR5, EIF4B, NDUFA7, EIF4A2, DTX4, IL17F, LAMP1, ITGA11, HS3ST3B1, IL1RAP, AGL, SLC7A5, VPS37B, MAF, DDX3X, RNF6, H2BC17, PRKCE, ATP5ME, MAPK11, ITM2B, RUNX3, PRPF18, DHX57, CEACAM3, SOCS5, EIF4EBP2, TUBB3, SH3BP2, MAP3K11, EIF2S3, PDCD2L, IFITM3, NANOS1, MMP9, RNF34, SNRNP70, COLEC10, DEFA1, ROCK1, NDUFB1, CLEC4M, S100A9, FGFR2, ALOX15B, MXD1, LAIR2, ADCY7, EPHA8, PTX3, B2M, BCL2L2, CD28, CTSS, CDK6, CCL16, CCL25, IL32, BTK, FLT3LG, PRKCG, C1RL, NDUFA12, RNPC3, ECHDC2, CLGN, CASP1, MXD3, IL17D, SIGLEC16, ITM2C, VPS11, F2R, TUBB8, CLDN2, BCL6B, SHMT2, FOS, CD3G, COX7B, RANBP2, MAP3K2, DDX10, VAV2, CALR3, ITGAD, RNF181, CLU, IFI16, HLA-DPA1, ITGB6, PDGFRB, ABLIM1, GGA2, IQCF3, MAPK10, SERPINB6, IFNA17, PTPRC, TREX1, ARPC1A, XPC, ATP6V1B2, VEGFB, PAK3, PRKACA, MXD4, CD300LD, KLHDC1, TLR3, RAF1, IL5RA, FRS2, MMP8, NLRP14, IL1R1, PYGB, APP, CASP4, SIGLEC10, GATA3, STING1, PREX1, RHOT1, BLNK, UNC119B, TRAF4, TNFSF11, SERPINB1, CD48, SIGLEC5, GABPB2, SIGLEC14, MYL5, SAMHD1, CSPP1, STS, VIPR2, MMP2, KLHDC9, MAP2K7, MMP15, BAX, GNG10, GRAP2, ATP5PO, EIF4G2, BCLAF1, NDUFS6, CYBRD1, LYN, GNA12, HLA-DQA1, CTSB, FCN2, RAB3D, CORO1A, VPS37A, GZMA, PTGES3, GAA, SLAMF1, KIR2DL3, ZBTB2, RIGI, EP400, ID3, TMEM50A, SOCS3, ABCG4, LILRB4, RNF126, TUBB1, ROCK2, CCR8, ITPKB, CHPT1, IFIT1, DIRAS3, RIPK1, CLEC2L, JAK3, C4BPA, CBL, CCR9, CASP12, LILRA1, NFKBIE, SIGLEC1, IL20RA, IL13RA2, RNF167, VTI1B, IRF2BP1, APOBEC3F, PRKCZ, TPO, FBXO7, FOXP1, ASB1, FBXL5, CD55, PPP1CC, EXOSC1, SIGLEC6, MRPL13, TMEM63A, MCOLN1, LGALS3, MMS19, CDC40, BACE2, TOGARAM2, IL12RB1, LIN7C, HGF, RHOB, HLA-DRA, BTRC, TRAF3IP3, SMPD1, CLEC4A, SELENBP1, GDI1, TGFBR3, EIF3F, VPS16, TNFSF12, RBM10, PCYOX1, NLRC4, TXNDC12, TFRC, CD207, CDH13, CEACAM20, NEK8, TBX21, LILRA5, VAMP3, EME1, MERTK, PML, ITGAL, ATP5F1E, TNFRSF13B, CD84, MTCH1, CREB1, CTSD, CRADD, TMEM127, PRKACG, STUB1, MAPK8IP3, PARP15, RHOG, LATS2, TNFRSF4, HNF1A, BTLA, FGFBP2, CLEC3B, MCOLN2, PLA2G4B, MTCH2, TNFRSF10C, PIK3CG, ACVR1B, NFATC3, ACVR1C, CD164, CLEC4D, COX6A1, RNF220, BACE1, CLEC14A, EIF3H, GSTM4, THBD, DEFA5, CD99L2, PDK1, UCKL1, ARB2A, CD180, NOX1, SLC25A24, FLNA, NFKBIA, LIMK2, ILK, GNAI3, COLEC11, CDH26, IL34, CTSE, CETP, SELL, CRYZ, SRF, IL24, IKZF2, MX2, AIP, CHRNA5, PIK3R1, IFNAR1, CMTM2, MT2A, EEA1, GRIN2C, SIRT2, TMEM120A, CD36, ATP5MG, GAB1, C4BPB, DYNLRB1, NEK4, KLHDC2, C1QTNF3, SLFN12L, PRPF39, GNAZ, ATG9A, COX6B1, BATF, CD109, UTP11, HDAC7, RNF4, SIGLEC15, IFITM1, CHMP1A, CCR10, ATP2A1, RGS3, VPS41, MUS81, RRAS2, MYL12A, CXCL17, TNFSF18, IQCJ, TBKBP1, IFI27L1, HMGB1, CASP2, SCARA3, HERC1, TREML2, CHI3L1, SLC1A3, GNL3, ST14, CAPN1, NOTCH1, PELI3, STAT5A, FABP2, CEACAM8, GOT2, NLRC3, CFH, PLA2G7, CEACAM1, SESN3, RNF32, NUP62, CDH6, CD38, HLA-C, GPR83, ICOSLG, C1QL3, APOH, PPP2R2B, KLHDC7A, UQCRB, TNFAIP3, SLC27A4, CHID1, LILRA2, RSL1D1, GNAL, LSM5, IL17RC, IFI35, CLEC17A, NCAM1, NLRP3, C1QB, KLRC4, PLA2G5, NRL, LSM3, IRAK2, GLIPR2, ALAS2, PRKAR2B, RNF44, SIRPA, CLEC6A, RBM25, C1QTNF9, KLRG2, PRDM5, GMFG, NOX4, MAPK7, NCR2, GNG2, RAPGEF1, EEF1A1, ATG3, TRAF2, PTGES2, PDGFD, HLA-B, UBE2Z, CDH12, F8, RAPGEF3, NDUFB10, COX7C, ZNF292, PRDX2, GMFB, IRF9, S100A7, KLF1, RNF13, MAPK12, ADAP1, MED14, DLST, NEK2, POLR2J, CTSF, GLUL, IFI27L2, RHOV, NFKBIB, CHRNA4, TNFSF13B, NR4A1, GMEB1, RNF175, MT1X, C1QTNF8, LAMP3, SOS1, GOSR1, FHL5, TMED2, PLA2G1B, ALOX5AP, CARD14, DYNLRB2, RGL1, SAT1, IL31RA, CDA, CTSZ, BIRC2, PANX3, EIF2B4, AKR1B1, IL17RA, DHX8, SLPI, BCL10, IL17RD, EIF2S1, HLA-DMA, TEK, VWCE, CD226, AKAP5, TRIM5, CXCL12, IDO1, HLA-DRB3, LTB4R, CSF2, TLR7, PRKCSH, RNF144A, GRK6, NEK6, CCDC42, ARPC5, GNAI2, SOCS6, ITGB8, DCXR, YTHDC2, MAX, MAP2K6, PRNP, ITGB1BP1, IRF3, ATP6V1C1, ZNF791, PTAFR, AGAP2, RNF10, MPO, KLRF1, PGM2, PLAAT4, CLEC12A, IRAK4, TDRD7, GATA1, PDPK1, TNFAIP1, CTSG, ADORA3, ARHGDIA, IFNA7, CFD, GNAS, DEFB116, STX11, ADAR, HSPA6, APOBEC3C, LTF, PRDM9, JAG2, APOBEC3D, IFNA1, CIAO2A, ITM2A, RNF128, HDAC2, LGALS12, MMP24, PARP14, PTPN1, RARA, FOXP3, PTPA, IFIH1, TNFRSF8, MSN, NDUFS4, CD33, CLEC10A, ZBP1, LAT, ZNF182, UQCR10, PRKCH, IL17C, DBN1, RAB5A, GNA11, RHOU, KLK1, JUN, PGM5, IFRD1, FGB, RBM7, PRKCB, TREM1, MRC2, SOCS1, CXCL10, RGS7, DDX54, CD53, TRAF6, CAPG, SUMO2, PSMA2, RRP1, LGALS8, CD40LG, FYN, PIK3C2A, CD8A, SNRPA1, PRKCA, CD1A, NGF, NOS1, RALB, SLC35H1, FASLG, EVL, ARNT, PIAS4, SRC, NANOS3, DIS3, CSF3, ALOX5, GK, SHB, HAVCR2, PIAS1, GYPB, IL18R1, TMSB4Y, RAB11A, NKIRAS1, ZAP70, APAF1, ELK1, TLR6, TARP, BCL2L10, NEK3, PRDX6, PFDN5, PIK3C2G, TRIP12, CD248, NCR1, RNF170, SRXN1, APOBEC2, MMP23B, POLG, TNFSF14, RNF121, CAMK2G, SKP2, MYL3, MAPK8, HFE, CLTC, HCST, DIAPH1, RTN4, RNF168, IL2RB, RNF125, GSK3A, CD1C, CARD18, STEAP3, DEFB118, PABPC4, MYBL2, EIF4G3, PTEN, PTGDS, ACVRL1, AQP2, IFIT5, FOXO4, NFIA, SNRPD3, SEMA4A, MMP10, CD47, RNF208, IGF2BP2, GANAB, HGS, CRIM1, BAG4, IL6, RHOC, KLHDC4, BDKRB2, TANK, TGM2, ZMPSTE24, FGFR1OP2, CACNA1E, CD320, RNF141, COX17, CYP7A1, DLL3, AKT3, HDAC1, DYNLL1, INTS6, MAPKBP1, COL17A1, PROK2, CDKN2A, CTSA, SH2D1A, FCGR3B, DEFA1B, HLA-A, RNF41, GZMB, MAP3K14, NDUFS5, CDH19, CARD8, RASAL3, RNF123, CCL1, GRK2, MFGE8, NOD2, DAP, RNF122, PDGFRA, MAP2K2, CD83, DYNC1I2, RNF19B, CD2AP, SLAMF6, NUP107, PLCB2, TIPARP, BAD, PRKD1, AKR1C3, EIF2B5, CDH11, LILRB5, TMEM126B, TNFAIP2, ATF2, FOXO1, PLA2R1, ADAMTS19, CDS1, CCNK, KLK8, TWSG1, CLEC11A, ELOC, CEACAM16, CSF1R, CLDND2, PPP1R15A, EAF1, ARGLU1, IL16, NCF1, METAP2, IL11RA, NTRK3, GCA, KLRC3, KLRB1, VPS37C, MOSPD2, RNF113B, GRIA1, RNF115, ATP6V1A, RNF20, MIP, IL22RA2, MYO1F, CD68, IFNG, DEFB107A, TATDN1, DUSP1, NECTIN2, TXNDC9, CCL27, CHRM2, EGLN1, EEF1B2, SLAMF7, BST1, CHIA, REL, TUBB6, GNG12, ARHGEF6, IKZF3, SPTAN1, FLII, NCSTN, CEP57, TNFAIP6, TNFRSF14, CCR7, EXOSC10, PLA2G2D, CD244, OAS1, NFKB2, PSMB9, ISG20L2, PRCP, ST6GAL2, CD200R1, ATP6V0A2, CASP8, DYNC1H1, OTOF, GIT2, PLEKHM1, CERK, TNIP3, ITGA9, GNAQ, GNLY, RAC2, FCRL4, TIPE3, FASN, PTGER4, IL23R, NCK1, SERPINF1, PTGFR, TAP2, FOXO3, PPBP, ATP5MF, LMO2, GSTM1, MARK2, IL21, PSMC3, FNBP1, CPOX, CEP43, CLEC12B, CISD2, MAP3K3, CCNA1, TRIM58, CD6, OAS2, FERMT2, PRKX, NFKBID, KLRD1, GATA4, C4A, CASP6, RAP1B, CNGB3, TUBB2A, KCNJ9, UNC119, FGFR3, ZNF398, NFKBIL1, CYSLTR2, RPS6KB1, SUCLA2, CXCL5, BMP6, SNRPC, WAS, C3, ATP6V1C2, ATP6V0B, TIMM10, INSIG1, PRF1, LMAN2, SCARB1, TUBG2, NDRG1, BCR, ITGB3BP, RELB, CLNS1A, LY96, PDCD10, GNG4, C1QL4, CEACAM4, ITGBL1, APOBEC3A, FECH, LAG3, TRRAP, BCL2L11, NOX3, EIF5B, NKTR, EIF4G1, SH2D3C, SULT4A1, CD79B, ACSL1, TSLP, LRP10, ABI1, FGA, MYO9B, CCL23, CLEC4F, FUT7, TRAM1, IRF2, PANK3, MBL2, ITGA5, SDF4, CXCL1, GNG5, IL18, APH1A, CLEC2D, GZMM, DEFB125, IL13, ALB, MASP1, SUB1, LGALS9, CCL20, IL17RE, PTGIS, PGM1, CR1, IL1A, FPR1, ESR1, LTK, IFI44L, CLEC2B, CD3D, HRH2, CXCR6, RAP2A, PIK3R4, MPHOSPH6, IL10, BAK1, PAK1, CLEC4E, C3AR1, CXCL11, SNCA, RNF14, ITGA2B, CXCL3, PTGER1, KLF6, CTSH, ATP6V0A4, ITGA7, GNA13, STAT5B, CD82, PPP2CA, FTL, CCL5, PSEN2, MAPKAPK5, RELA, CCDC14, ADCY1, TLR4, EGFR, PIP5K1A, FAS, CHRNB3, CXCL13, RNF103, FBXO30, TUBA1C, GRB2, LAIR1, RNF130, TRIM14, CISH, MARK3, EPHA6, BCL11A, HDAC8, SCD, SERPINA3, ATP6V1E2, ETV6, CLIP4, IL23A, DNM2, CFP, COX15, IFNA8, SF3A1, ADCY2, IL1R2, SKAP1, AIM2, IL25, CDH8, MYH14, IL36R, AGTR1, ITGAE, NR1H3, PTK2B, RNF26, MYD88, ALOX15, NDUFB3, XRCC6, GNB2, SCARF2, WDR18, LRIG3, EPHA1, FCER1G, IL6ST, ITGAX, GLI1, RAC1, AKT2, IQGAP1, SCARA5, PDGFA, IL10RA, HSPA5, C1QTNF9B, CHMP1B, CEACAM21, FCGBP, OASL, CD300A, BST2, DUSP12, RAB7A, HMBS, PRDM8, PIKFYVE, DIS3L2, RPS7, MKI67, DEFB123, HDAC3, RNF139, NFKB1, RNF43, GMEB2, DLL4, TYK2, CD200, CHRNA3, GSR, SNRNP35, ORM1, IFIT3, CHRM3, TCIRG1, CHST13, LY86, TIPE1, PDCL3, IFI44, CD247, ARHGEF11, ATP5PD, IL4R, FADD, CASP10, C1QTNF4, LGALS4, STAT3, CARD16, MED26, LILRA4, IL1B, PYGL, BCL9L, MED7, NLRP11, CCL28, APOBEC1, IL33, PARP1, CDS2, ITGB1, PLA2G4E, EIF3I, NFAM1, COXFA4, HLA-G, IRS2, HLA-DRB5, PPP2R5C, EGF, TRAF5, MAPK1IP1L, IFIT2, APOB, SCARB2, GMPS, SERPINE1, VIM, IL33R, CD302, IFNA14, PIK3IP1, DDB1, SP3, RNF24, TIPE2, GOSR2, ABCB10, CD19, IQCH, RNF150, STAT2, CD86, EGR1, CD59, CD209, NAIP, PRP4K, CCL11, ACTB, PYGM, PI3, BCL7C, TSG101, ARHGAP9, MAPK14, RAB27A, ARHGEF2, GLRX5, SIGLEC12, TNFRSF19, IFNA4, UNC93B1, CCR2, CEACAM5, CD80, CLEC5A, IFNA16, GSDMD, TNFSF15, PHF5A, KIT, TNFSF13, FERMT3, MARCO, MYB, CR1L, BTG2, IRF6, PPIA, RNF212, RETNLB, LAGE3, C2, GFI1, PTPN11, TAF15, NUDC, MR1, LY9, TREML1, TLR8, SIGLEC8, IQCF2, PLAAT5, RNF182, PSENEN, PIK3CA, PRKAG2, ALPL, GATD1, U2AF1, IFNA10, EXOSC9, AEBP2, S1PR4, IDO2, LILRB2, CALR, MMP17, PPP1R12C, CLEC4G, SP1, MALT1, RBM19, RNF186, IKBKE, RNF207, MMP3, PPARG, PIK3CD, PLA2G4F, NELL1, ARPC1B, SF3B1, IL27, CD3E, MYL9, CDH4, PDCD7, CLEC9A, ITGB4, VPS4B, HSP90B1, DEFA3, PCBP1, DDX59, RHOT2, BEX1, TOMM20, IL1RAPL1, IQCK, ALOX12B, GSK3B, CEACAM6, TLR2, KLHDC8B, POLR2K, PDCD1LG2, EIF4E, CACNG7, SOCS4, MYC, TNFRSF10A, RNF183, PGLYRP2, PPP3R1, MAPK4, ATP6V0E2, PAFAH1B1, PIK3CB, CD274, MATR3, CLDND1, GAB2, PTPRH, CFL1, PANX1, IL12A, TLN1, TCF7, SYVN1, HLA-DPB1, SLC10A1, NELL2, SIGLEC7, VTN, STAT6, HLA-DQA2, ISCU, APRT, ST6GAL1, ATP6V0A1, AKT1S1, PTGER3, CAVIN3, EXOSC6, CCNE2, TNFAIP8, DRC9, CHST7, IL26, MMP19, IFI30, POLR2C, PTPN2, NICN1, PLA2G4D, DEFB115, PIK3R2, SLFN12, TUBA8, RNF111, FNTA, ID4, TIMP2, PAK2, COG2, COLEC12, IL27RA, ATG16L2, TRAF7, RAB5B, GOPC, CLDN5, RNF114, HLA-DQB2, CCR5, IDE, RIPOR2, PRKCD, RAB5C, PGM3, APOBEC3B, CD160, RHOF, RNF214, CASP3, CDKN1B, TAPBPL, AQP4, MYADM, ARPC4, HLA-DRB4, STAT1, GABPA, CLEC18C, FCN3, KAT2A, BATF3, IL6R, APH1B, VPS33A, CHRNA9, KLHDC3, ITGAV, ADAM10, PIAS3, TLR9, CKAP4, BCL2L14, GABRR2, CD40, VPS28, CLEC2A, TUBD1, RNF25, NFATC1, F2RL1, ENTPD1, CTSW, HNRNPA1, RNF215, RNF11, SRA1, NEK9, PHF12, ADIPOQ, GNB1, SLC35B2, CCL8, CD7, RRP1B, TNFRSF11B, EIF2A, MAGI2, MED28, ZCCHC17, CARD11, EXOSC5, TNFRSF11A, TRAF3, ITGA2, DYNC1LI1, ARRB2, TLR5, F11R, SAP30BP, PPP2R5E, SNRPD2, RNF152, LCT, TIRAP, SCAF1, IMPDH2, TNFSF10, MBLAC1, MME, IL17RB, CAST, CIITA, SLITRK1, CCL21, IFNK, PRKAA1, AQP6, RNF166, BCL2L12, CDK9, DYNLT1, CCND3, NFIL3, YBX1, CD72, AQP9, TUBG1, ILF3, NLRP13, ITGA10, ENPP2, SELE, PIK3C2B, PRPF38A, SOD2, SERPINA1, AGPAT2, ACTN1, COX6C, UQCRH, CALM1, ACE, BATF2, ICAM3, TYROBP, CFLAR, CLEC1B, AKT1, OAS3, TRIM21, TIGIT, PTK7, MAPK6, PXN, CXCL8, ATG4D, EXOSC7, BET1L, XAF1, IL17B, IFNLR1, IFT54, FBXW11, MGAM, TRABD, PLCG1, P2RX7, DEFA4, IFNA5, LRRC3, AVPR2, IL9, ATP6V1B1, RNF40, ITK, CASP8AP2, CUL5, FN1, EIF3M, MINDY3, SNAP25, DCTN4, CD22, TNFRSF10D, IFNE, ADCY6, FBXO36, RNF19A, MID1IP1, RNF185, CD151, LAMB2, MYO1G, NRP1, S1PR3, LGALS2, CCR1, CBLB, CAMKK2, CEBPB, MBOAT1, GATA5, NLRP9, NFRKB, FAM234A, CSK, FCN1, ADORA2A, SUCLG2, RRP7A, HAVCR1, DAPK2, CD177, ACTN4, DEFB1, FCGR2A, APOA2, CYSLTR1, PPP3CC, PIK3R3, ATP6V1D, MAPK3, CHD3, ISG15, FZD1, PRDX5, TRAF3IP2, CD163, MASP2, CTSC, IL12B, IRAK3, CAP1, PHF2, CHMP2B, EXOSC4, VPS39, FGFR1, TNFRSF25, DYNC1LI2, EIF2S2, FHL3, ZMAT5, EIF3A, RAB8B, KCNE3, CHUK, APEX1, ATG12, ARPC2, PIK3AP1, MMP1, RSAD1, RNF148, FHL2, YKT6, OSM, CXCR5, KDR, REPIN1, PTPRJ, ORAI1, STARD3NL, IL4, HSPA2, MBLAC2, FYB1, BCL3, CAVIN1, DGKQ, CD14, NFE2L2, MMP21, IL17A, PDCD5, RNF180, CD58, RND2, MAPK8IP1, GSAP, LYZ, IFITM2, WNT1, OLR1, WASL, PAG1, GRIP1, FHL1, PPP2R5B, DYNC1I1, CUL1, CD300LG, TMX1, BCL7B, TNFRSF10B, RGS18, IL10RB, IQCF1, TLR1, CAPZA2, NFATC2, SCARF1, SLAMF9, DEFB134, NSF, CHIC2, CD200R1L, SEC61G, NCOR2, STX16, CXCR1, SLFN11, TPPP2, OXR1, CEACAM18, LSM6, TMEM123, LITAF, WASF1, DFFB, MYBL1, RNF149, IFITM5, OLFM4, DEFB129, CAMK1, TUBA1B, MAPKAPK2, CNGB1, ATP6AP1, PPOX, EIF3D, IKZF5, SNRPF, MYL4, IL20RB, LMTK3, KLHDC10, GATA2, CDH24, ARF6, CD70, IL7, IKZF4, CD27, IL31, RNF213, MAPK9, EPHA4, NFKBIZ, PYCARD, CYB5A, PRDM7, RDX, GP9, PIP4K2C, GP2, CDH3, IL22, TREML4, RNF146, TRADD, DFFA, PQBP1, RNF31, APBB1IP, TNFRSF9, CLEC4C, CASP14, DYNC2H1, CCL15, CD24, RIPK2, CLOCK, TBL1X, RPTOR, PIK3R5, MAST1, PTPN22, CAPN2, CDH20, NDUFB4, TRIM56, PRKAR1B, IL3, NKRF, PPP2R2A, CD9, BCL9, DNMT1, PRDM4, IFNB1, SOCS2, ZEB1, PRKCI, SEC61B, ICOS, C1QTNF1, APOBEC4, PRPF3, IRF5, CXCL16, VTI1A, CASP9, NMUR1, IFNAR2, TUBB2B, GNL3L, PDCD2, CD79A, MMP12, HLA-DOA, CD5, IRF4, TNFRSF6B, LY75, KLRC1, DEFB121, LILRA6, ATP6V1H, HIF1A, PNPLA6, EPHB2, RHOA, LCN2, S1PR2, TICAM2, LGALS1, HDAC10, LMAN1, LCP2, EPHB1, ITGB2, C1QC, KRT18, MED31, FGR, CCR3, CHRM1, OSMR, NBEAL2, VASP, NCF2, LAMP2, NOTCH2, TRIM25, TOP2B, JUNB, CLTA, CD300C, CCL22, KLF2, PRDM6, MAP3K5, CEBPA, CD1B, GSTM2, CASP7, ITGA6, BMI1, CALM2, ADAM7, CREB3, CACNG4, CSF3R, IFNA2, UTP6, HLA-F, PANX2, CILK1, HLA-DQB1, ACVR2A, MAPKAPK3, TLR10, VAV1, SULT1B1, LIME1, FPR2, XIAP, KLRG1, ATOX1, PTPN6, ITGA4, NLRP4, IFI6, OTUD1, RPS6KB2, GZMK, MARK1, TTR, SOS2, IL1RAPL2, PGM2L1, ZNF668, MAPK1, MPZ, IFNA13, RNF38, SOCS7, CLEC3A, PELI1, IFNGR2, LMAN2L, EPHB4, RXRA, FCGR1A, EPHA7, MAPKAP1, HLA-DMB, TYMP, VPS33B, CD300LF, PIAS2, CFC1B, IL9R, APLNR, PELI2, KLHL25, MAGI3, NEK1, VAV3, ATF3, ACVR2B, PIP5K1B, DEFB132, LRPPRC, LILRA3, E4F1, MGAT1, TFR2, ATP6V0D1, ATP6V1E1, ATP9B, ADAMTS6, NDUFA1, ATP6V0C, TICAM1, PI4KA, MED15, TNFSF12-TNFSF13, SHC1, BCL2A1, INHBA, BCL6, IL17REL, RPSA, CALM3, LILRB1, NUMB, ADAP2, LTB4R2, B4GALT1, RIOK3, PRDM2, KLHDC8A, PIK3R6, EIF2AK2, CUL4A, S1PR1, AP2A1, BMX, SELP, GATA6, COL1A1, FCGR3A, NCK2, RNF151, RASGRP1, LMAN1L, TGFB3, DEFB106B, RNF144B, GNB1L, FTH1, EXOC7, CD1D, NEK5, SMAD3, SIGLEC11, TUBE1, CSF2RB, IL5, IFI27, RSAD2, PSIP1, DIABLO, GSN, JSRP1, PLD1, NFATC2IP, CXCR3, ITGAM, PTPN7, TRAT1, C1QTNF2, HLA-DRB1, GPAA1, LTBR, A2M, TGM1, MAP3K1, POLR1G, MATK, CX3CR1, EXOSC3, CLN3, HLA-E, PDCD6, IL7R, CTSK, CIAO1, MMP20, TNFRSF1B, CTLA4, ITGA8, TGFB1I1, TNFRSF12A, IL38, C1QA, BCL11B, MMP14, ATP6V0D2, CRP, TNFSF8, SOD1, CEACAM7, FAU, UNC93A, CDC42, DPEP3, CNN2, CCR4, ITGA1, CXCL9, MMP27, IL11, NKG7, NLRP12, JAK2, PDGFC, AVP, FCGR2B, RPS6KA1, CDH9, CHST12, CARM1, PPP1R12A, PRPF38B, APOBEC3G, ROBO3, SDHA, CARD10, CHI3L2, RNF138, THUMPD1, CD2, BPI, RRP8, DIS3L, NKIRAS2, RSU1, NEFL, MRC1, CD96, RNF145, PARP9, IRF7, CD63, RNF2, PRKACB, CD1E, TUBA1A, MMP13, RRP9, PIK3C3, ARHGEF9, CTSO, FCER1A, OBI1, IL21R, SUMO1, TNFRSF13C, ACTR3, CHIC1, IRF2BP2, ICAM1, CCL13, CLEC7A, STAT4, IFNGR1, NINJ1, SGK1, F2RL2, CHIT1, PTGDR, KLHDC7B, EXOSC2, CD93, FCRL3, C1QL2, IL22RA1, NAPB, ACTC1, UQCR11, TGFB1, SSR1, NANOS2, RNF157, GNG11, CD52, ZYX, CD8B, MAP2K3, HNRNPK, ITGA3, VCAM1, RNF17, MAP4K1, IL15RA, LCK, GP5, ICAM2, PDCL, DDIT3, ADORA2B

Column: 12920_2021_914_MOESM2_ESM.xlsx-Sheet0-Supplemental_table_S2_Fold_change_in_expression_for_genes_within_phagocytes-_and_T_cell_pathways_in_Death_without_C-IRIS_group
Caption: however, exhibited a trend towards a downregulated expression of various HLA-, KLRC-, Th1- and Th**2**  Additional file 2. Table S2. Fold change in expression for genes within phagocytes- and T cell pathways, in Death without C-IRIS group at week 0. The comparison performed between Death without C-IRIS groups and No C-IRIS or Death groups (from early and deferred ART arms combined).Benjamini-Hochberg-corrected Z scores that are < 1 for these pathways’ identification, (are equal to ‘not significant for all’). The expression fold changes, and p-values are calculated by ANOVA-REML (see methods). Expression p-value, with no FDR (no false discovery rate) applied, are shown
Genes (75): LAIR1, CTSF, TLR5, NDUFB3, CREB5, IL18R1, COX7A2, MAP2K6, MRC1, GNG10, CACNA1E, ATP5PF, UQCRB, HLA-DRB3, CD86, LCK, FCGR1A, PIK3C2B, C3, HSPA6, IL2RB, C5, C4BPA, RUNX3, PLCG1, HLA-E, DLL4, DYNC2H1, IL1R1, ITGB4, CD247, DYNLT1, TLR2, IL7R, CFH, TUBA3E, HCST, SOS2, CD209, C1QA, JAG2, CD4, VCAM1, SOCS1, IL1RN, CD1C, UQCRH, CSF1R, FCGR2A, COX7B, CD40LG, CXCR3, PRKCG, BIRC2, FCER1A, ATP6V1D, CR1, PSEN2, ACVR2B, C1QC, MAPK13, ATP6V0E2, B2M, PDGFD, LPO, IL33R, CTSW, HLA-G, PDCD1LG2, IL27RA, BCL2L1, SNCA, KLRC1, TGFB3, C1QB

Column: 12920_2021_914_MOESM2_ESM.xlsx-Sheet0-Unnamed_2
Genes (76): C1QA, IL18R1, PDGFD, UQCRH, NDUFB3, HSPA6, HLA-DRB3, C3, CREB5, HLA-G, B2M, SNCA, PDCD1LG2, CD4, LPO, CD40LG, CACNA1E, C1QC, ATP6V0E2, PIK3C2B, IL33R, CTSW, TGFB3, CSF1R, JAG2, IL7R, CD247, CD209, ATP5PF, IL2RB, COX7B, LCK, IL1RN, SOS2, UQCRB, KLRC1, C5, TLR2, HCST, CD1C, LAIR1, BCL2L1, MAPK13, GNG10, IL27RA, CR1, COX7A2, FCGR2A, TLR5, ITGB4, MAP2K6, C4BPA, SOCS1, ATP6V1D, CD86, ACVR2B, PRKCG, FCGR1A, PLCG1, BIRC2, HLA-E, CXCR3, FCER1A, DLL4, CTSF, MRC1, DYNLT1, FCGR3B, IL1R1, VCAM1, C1QB, RUNX3, CFH, PSEN2, DYNC2H1, TUBA3E

Column: 12920_2021_Article_914.nxml--Gene
Caption: the rest were similar between these groups. For example, differential expression of transcripts encoding IL**1**  The comparison of transcriptomic biomarkers between fatal and nonfatal C-IRISSymbolLIMK1ALOX5CTSCIL17RELTLR10C3AR1CTSDCTSKDEFB115IL17DITGA7ITGB2JAG1SIGLEC10ALPLCASP5DEFA5ITGAXNOD2NOTCH2NOX1SIGLEC5SIGLEC7BEX1CASP2ITGA5SIRPAIL1RAPMMP20ALOX5APCCL1CD55CLEC4DCLEC4ECLEC5AF2RL2FADDFAM65BIFNAR1IL18R1IL18RAPIL1R1IRAK3KLKP1LILRB5TLR4CASP4CD59CLEC2LCXCR1EXOSC4FAM188AIFNGR1IL17FIL1R2KLF2KLF6MMP8CLEC4FIFRD1IL1RL1IL1RNMMP9MOSPD2TLR2HIV_RNAIL1RL2SIGLEC9IFNAR2NLRP3
Genes (68): SIGLEC9, CD55, SIGLEC5, IFNGR1, CLEC4E, LILRB5, ITGAX, IFNAR1, TLR2, IL17D, IL17F, IL1RN, F2RL2, IFRD1, ITGB2, C3AR1, CTSK, CLEC4D, MMP8, CTSD, CD59, IL1RAP, CLEC2L, CLEC5A, IFNAR2, EXOSC4, MINDY3, MMP20, CTSC, NLRP3, CASP5, TLR10, NOD2, KLF2, IL17REL, CCL1, ALOX5, IL18R1, CASP2, IL1R2, DEFB115, IL1R1, BEX1, SIGLEC7, FADD, CASP4, MOSPD2, SIRPA, DEFA5, SIGLEC10, IL33R, KLF6, RIPOR2, LIMK1, ALOX5AP, ALPL, ITGA5, IL18RAP, CXCR1, IRAK3, NOX1, NOTCH2, MMP9, ITGA7, CLEC4F, TLR4, JAG1, IL36R
